Source: Rummagene, which extracts columns of genes from supplementary tables. Genes are given as human symbols even where the study used another organism, and not in the table's order.

Genes (5): F9 F10 F11 F8 F12
Column: 41598_2023_Article_29050.nxml--F
Caption: other comparative algorithms (DA, ALO, SCA, and MVO), can be found in Tables 5, **6**  Results of multi-modal benchmark functionsaveF8F9F10F11F12F13

Paper: PMC9898292
